Source: Rummagene, which extracts columns of genes from supplementary tables. Genes are given as human symbols even where the study used another organism, and not in the table's order.

Genes (1260): TRIP12, FKBP3, ATXN2L, CBX4, SCML2, ASCC2, SDAD1, ARRB1, PRMT6, BRF2, PAK4, MED12, LYL1, LMNA, RTF1, CNOT2, TPX2, MTA2, CIC, RC3H2, HDAC5, PACS1, SF3B2, PGK1, BPTF, COIL, MTA1, HSPB1, MRTFB, NUB1, PHACTR2, CSRP3, EIF4G3, ISY1, RFC1, HOMER3, PPIP5K2, HDAC1, OSBPL3, USP15, SACK1H, EIF4G1, PPP1R12A, ZC3H13, UBR5, GNL1, AFF2, CAAP1, PTMA, LRBA, KPNA3, MPHOSPH10, ERBIN, NLRP12, SYDE1, PPIL1, SLAIN2, SEC16A, WDCP, NUP62, APBB1, EEF2K, SIPA1L1, PISD, BCL7C, SUV39H1, PBXIP1, OXR1, RIOK2, TRMT10A, NOP2, SAFB2, USP14, RBM8A, NFATC3, UBXN4, SSB, MCM2, MBNL1, CTNND1, GTF2I, ACTN4, ACOX1, NCKIPSD, KHDRBS1, TYRO3, TRAM1, VIM, SLC71A2, ULK1, SNX17, HCK, KLC2, CDK17, IFI16, CPSF7, FAP, PCNT, SIK2, RPS7, BCCIP, SLK, TRAFD1, EEF1A1, NELFB, EPRS1, ZNF609, TOX4, ASPSCR1, SRRM2, TNIK, SNTB1, FERMT2, DNM1L, BICD2, RBM14, DOK1, PA2G4, PTK2B, BCKDK, CDCA8, MBD3, DDX46, NSF, TPI1, SMC4, RREB1, NFIC, AIMP1, IMPDH2, KDM6A, SF3B1, PABIR2, RAI1, PUS1, RETREG3, MCM6, RIC8A, DDX54, EIF1, MAP4K4, KMT2A, DSP, DIAPH1, HSPA9, SMC3, INTS15, MAP2, NCOA7, PURB, PRKAB1, ZC3H4, DOCK8, COPB2, UTP14A, EIF4EBP2, SIRT1, REST, BZW2, RAF1, RBM26, RPAP3, DDB2, SGPP1, PSMD2, MATR3, PARD3, CCDC88B, PJA2, SNRPD2, TOR1AIP1, RNF213, LDB1, KCNAB1, WBP11, CEBPZ, PSMD1, LASP1, TRIP11, C8orf33, NSUN2, RBPJ, TIAM2, NR2C1, DYNLL1, AGK, PSMA3, NUP153, C9orf78, NCAN, EZH2, UFD1, RRP12, OGFR, CXCR1, L3MBTL2, CDK16, KIF1A, RUNX3, CCNT1, MRPS35, HMGB2, DTNA, CTBP1, ARID1A, NOP58, DBNL, CDCA7L, RSRC2, CDC25C, ABI1, SH3BP1, FIP1L1, LIG4, RBMX, RABEP2, HSPA8, PPID, STAG2, MARK2, AGAP2, CLASP1, CEP43, CCAR1, SIPA1, TJP2, RECQL, DNAJC9, BLOC1S3, HNRNPU, KDM2A, RPRD2, GATAD2B, KCNH1, HLA-C, PCBP2, RPL24, ZBTB4, SRP72, BCLAF1, KLC4, TTN, ACIN1, MAP7D1, RB1, SMC5, CHTF18, OSBPL9, LRRFIP1, GOLGA4, BCOR, MYCBP2, ENO1, DHX34, TOR1AIP2, PRR12, CHAF1A, NECTIN2, DCP1B, LMNB1, BIRC6, SNRNP200, RPLP2, SNAP29, TXLNA, TUBB2B, EDC3, VPS4B, SGSH, CENPC, TMPO, RPS3, DIDO1, SNUPN, LDLRAP1, RERE, LRPPRC, MPHOSPH8, ZNF830, PHC3, VAMP4, DMXL2, APLP1, NIPBL, MPHOSPH9, STIM1, STRN4, CEP350, MVB12A, WDR33, MRGBP, MAPKAPK2, CASC3, DHCR7, TRA2A, NAA10, PIN1, TOP2B, HNRNPA3, NDRG3, TOP1, NOSIP, NPM1, VRK1, SNRK, MED15, AKAP12, TSLIG2, PTPN3, MAP3K4, TUBB2A, CBL, LEMD2, AASDHPPT, FANCI, TAPBP, CSNK1D, MTMR6, MARK3, WRAP53, LARP7, KANK2, PALM2AKAP2, USP28, RALY, MYC, HUWE1, ARHGEF1, NCK1, NUCKS1, NOTCH2, RAD18, CDC20, APC, PRDM2, VASP, PFKFB3, PHACTR4, CHERP, PBDC1, PPIL4, HAUS6, MAP7D3, MAP3K2, OXSR1, FUS, HSF1, WDR43, AP3D1, HEATR5B, CLN3, CKAP4, SLC4A7, DPF2, NCBP3, VCPIP1, ILRUN, EIF3A, ERCC5, EIF3J, FYTTD1, SRGAP2, CTDSPL2, BRAF, BAIAP2, NMT1, KIF1B, MEN1, MACROH2A1, USP24, XRCC5, TFEB, HDAC4, CASP2, RSL1D1, PTPRC, EIF5B, OTUD7B, MAP9, PDZD8, PIMREG, YBX1, DDX5, NOL9, IKZF1, ADSL, PCBP1, COG3, TJP1, ATRIP, IRF2BP2, ARK2N, MACF1, IRAK1, NUCLEOLIN, TERF2, SSH2, ABCF1, CDC73, TFIP11, NHERF1, ARPP19, ENAH, CD2BP2, PNN, SP3, PSMB9, NUP98, PDCD4, ELAVL1, PDS5B, OBI1, KIF5B, SIN3A, NACC1, SCRIB, DOT1L, WNK1, LBR, SLIRP, SEC62, BMS1, MAD1L1, DCUN1D5, CAMK2G, GAK, SLC25A32, F11R, PRPF31, PALLD, PPP2R2B, GPBP1L1, BET1L, PPFIA3, ATXN3, ADAM9, CIRBP, EIF4B, LIG1, DTD1, MED1, SLC4A1AP, NDRG1, EPN1, MICALL1, DOCK5, PLK4, PRKCD, MSH3, GTF3C2, PPFIA1, TLK1, PRKCQ, SF3A3, PARP1, SUZ12, DENR, CLSPN, PRKCB, EIF2A, PPHLN1, MAP1B, PTPRF, IL2RG, SMARCA2, MEF2A, TP53BP1, USO1, VGLL4, CBFA2T2, MKI67, PEX19, GAB2, UBE2J1, SIK3, TNRC6B, GATAD2A, CBLL1, DDX24, CTR9, BRCA1, CDKN2AIP, NSD2, RING1, RBMX2, TAF6L, MARCKSL1, COL5A2, HTT, POM121, CBFB, CSNK1G1, FAF1, CHMP2B, CAT, PML, STK39, TNRC18, PAGR1, MAP2K2, AHCTF1, JPT1, FKBP14, MAP7, ATP7B, CDK12, SGTA, THUMPD1, UBR4, STRIP1, LRWD1, PI4K2A, SGK3, DCTN4, CNOT3, TAF3, RBBP7, CAD, MDC1, LYN, ACD, LSM14A, BNIP2, SH3KBP1, RPS20, TTLL12, DCAF8, YEATS2, CNN3, SSRP1, MAPRE2, AKIRIN1, ALDOA, KTN1, TRRAP, TLK2, MTDH, SRRM1, SBNO1, WAPL, TFG, HSP90AB1, EEF1D, CLINT1, GLI3, DOCK2, SETD1A, ZC3HC1, IWS1, GRK2, ADD1, CENPF, HBS1L, GMDS, CIAO1, BNIP3L, MGA, RPTOR, UBL7, KIF3C, GEMIN5, BCKDHA, IFT70A, CMTR1, AKAP1, FBXL20, PKM, PARP6, HNRNPDL, DNMT1, RANBP3, TTC1, SYMPK, TAF12, ZMYND8, F8, CHRAC1, CHCHD3, FXR1, SNAPIN, MPP7, TERF2IP, CDH2, POLR1A, ABL1, MAP1S, MARCKS, ARFGEF2, MBD2, DDX6, COL15A1, PBRM1, TPD52L2, NOP56, PPP2R5E, AKAP8L, NCAPH, SRPK1, NACA, MAST2, DEK, EFTUD2, AURKB, SATB2, RABGEF1, SLC9A1, FAM124A, MAGED2, HNRNPF, ETF1, ATP5F1C, RCAN1, NARF, GOLGB1, BRD9, TRERF1, STK11, BBX, PSMD3, ARID4B, XRCC4, MID1, DST, LRRC40, MCM7, BCL7A, UIMC1, TIMELESS, SQSTM1, LIG3, RTN4, PUM1, PRKCSH, KIF14, USP1, NCAPD3, NAV1, LIN54, DGCR8, EPB41, MDN1, PPAN, AKAP10, SNIP1, ITPR3, PHC2, PANK2, PFAS, NHSL3, ANAPC1, TAOK3, KLC1, ARFGAP3, HNRNPA0, GSK3A, KLHL12, ACTB, COPS7A, NCOA3, ARHGAP17, FLNA, ARHGEF6, GPATCH8, PGAM1, PSMD13, FAT1, MYB, COL14A1, PPP1R12B, HIRIP3, DPYSL2, NFRKB, LTV1, TRIM28, AMOT, CTPS2, LEO1, DDX20, NR2C2, LNPK, UBXN7, EPHA2, MAP4K3, JMY, MSH6, MEF2C, HNRNPD, KHSRP, KSR1, ILF2, POLD3, FOXP1, YY1, GYS1, H1-5, PRAM1, BUD23, GPN1, GFPT1, CCDC25, MYH9, AP3B1, APEH, RPS6KA1, NKAP, HNRNPA2B1, RPS3A, SORBS1, NEXN, FOXO3, GSPT1, PDPK1, NUP188, ZEB2, AFF1, STK25, WEE1, SUMO1, ARMC1, PRCC, FANCD2, PPP2R5A, MFAP1, CUL4A, MRPL13, SNRNP27, CEP170B, PRPF38A, TFAP4, DSN1, BET1, STRN3, NIFK, FKBP5, NONO, LMNB2, CAMK2D, MAP1A, BTF3, HDLBP, TJAP1, GTF2F1, ARID1B, SKI, NKTR, MRPS9, MED24, SRRT, SLTM, NEK9, PELI2, NCOR1, PARVA, BAZ1A, EPN2, HNRNPUL2, KDR, CUL1, PDLIM1, EMD, LRRC47, DCP2, SUB1, ANKRD17, ATXN1L, NRDC, FLII, LENG1, SSH1, AKTIP, DDX17, PCM1, PATL1, CEBPE, RBM10, IRS2, RBM5, HNRNPA1, PAICS, CLNS1A, MORC2, EHBP1L1, RAB8A, ARFGEF1, SF3A1, LCP1, NAP1L4, TCEA1, MYBBP1A, GTPBP1, BRD3, HNRNPH1, FNBP4, CTTN, NFKBIE, RYBP, PAPOLA, CETN2, MCM3AP, CLASP2, BMP2K, PRKRA, CERT1, RBM33, PPP4R2, CRTC2, CRTC3, RSF1, DLG1, PAK2, MED17, RBM17, THOC2, PITPNM1, CAP1, PCNP, XPO1, HECW1, PDE4DIP, NOP14, BRWD1, ATF7, OSBPL11, HNRNPM, PABIR1, UBN1, TLE3, BRD4, SETD2, KIF23, UNG, POLD1, G3BP1, SUPT6H, RANBP2, EZR, RBM25, STK4, GAB1, FNBP1, SZRD1, ELMO1, LARP1, RPS18, STIP1, SPEN, ILF3, MAP3K7, PDE4A, EML4, C1orf174, ZC3H18, PRP4K, MAP2K1, ARFIP1, AHNAK, IQGAP3, JUNB, HCFC1, ZNF687, CDC42EP3, PBX2, PDS5A, XRCC6, SERBP1, AFDN, KRI1, TRA2B, UBAP2L, OBSCN, BAZ2A, ARNT, DTL, DDI2, C2CD5, CLPX, RCN1, PDXDC1, ALDH18A1, CDC42EP4, ROS1, SOS1, TLE5, TSC22D4, IL16, USP10, DDX41, ARID3B, ARHGEF2, HMGA1, ZC3HAV1, POLR1G, CABLES1, MIER1, RBM15B, ZYX, CSRP1, MCM3, NIN, CRTC1, AKAP8, HNRNPLL, PTGES3L-AARSD1, USP19, KDM1A, MCRS1, HNRNPUL1, GTSE1, RNF113A, PTPN7, POLA2, ELAC2, STX7, MAGI1, PYCR1, TMX1, REPS1, AATF, GINS2, NASP, ABCC4, REV3L, CREB1, LCP2, LAS1L, ERC1, USP47, DDA1, FLCN, KIF11, WIPF1, TP53BP2, AHSA1, STMN1, LRRFIP2, H1-10, COPA, PAFAH1B2, CKAP5, ZC3H15, SIRT2, GTF3C1, WIZ, PSTPIP1, PTTG1, ZRANB2, MICALL2, PTPN2, TACC3, TCOF1, PRKCI, QRICH1, MAGI3, FAM199X, CFTR, ATRX, YBX3, BAG1, PNKP, MAPRE1, CALU, SKAP2, JUND, FRMD4A, MICAL3, HTATSF1, CALM3, SSBP3, DOCK7, PHF6, DHX8, STARD3NL, SP110, MAVS, PTGES3, GBF1, MYH10, PSMD11, SUV39H2, ADAM17, RPS6KA4, RRBP1, DHX16, CSTF3, CDK13, BAD, TRAPPC9, TRMT6, PRKCE, CEP170, MARK1, SAP30BP, KDM3B, ZEB1, NCAPD2, MEX3C, ARHGEF7, CABIN1, NAGK, NUP88, NMD3, CHD8, IGF2R, API5, ALS2, RABEP1, RAD50, ENSA, SH3BP2, FAM53C, TLN1, PUS7, ARID3A, AMPD2, ANLN, RPA1, DHX9, TUBA1A, H1-3, PTPN12, METAP2, ECHS1, EIF4ENIF1, CD2AP, LRCH2, JPH1, PPP1R8, FMNL1, HSP90AA1, BUB1, ACTR5, HP1BP3, RIF1, NSFL1C, IKBKB, CTDP1, CPSF6, IRS4, HDGF, KDM5C, CXXC1, PRDM10, PRKAR1A, EPS15, G6PD, HSPA1B, CORO7, CCDC6, PDHX, EEF1A2, ITSN2, IRF2BP1, TPR, CDK7, SRGAP1, MPRIP, OCIAD1, MRE11, CUX1, EBAG9, KNL1, DNMT3A, FTH1, DDX42, TOP2A, HSPH1, OGA, EIF3E, C1QBP, TRAPPC10, EDC4, MAT2A, STK11IP, PRIM1, DICER1, CTPS1, ATF2, NOC2L, RCOR3, ZNF326, FYB1, TACC2, TMF1, DVL3, ATP2A2, DDX21, RAD21, ABL2, CDCA5, MYBL2, BAG2, SPAG9, PFN1, TSC2, ADAR, SFPQ, PIAS1, SUPT5H, RBSN, TTC33, TTF2, NUFIP2, MAP4, MECP2, KGD4, RRM2, AKAP9, PDIA6, HSP90B1, GIGYF2, EAPP, PPIG, MVB12B, SDE2, COPS3, GPRASP2, ATF7IP, KIFBP, RNF8, USP39, TGS1, PI4KB, SLC1A2, PGM2, ALKBH5, EIF4EBP1, CCAR2, RAB7A, R3HDM1, RPS14, RCC1, IFT74, COPZ1, SEC31A, HEATR1, SMARCA1, CRACR2A, NCOR2, TBX3, ABRAXAS1, BCL11A, ATP1A1, GRIPAP1, CANX, THRAP3, GLE1, SNRNP70, TFPT, BUD13, CREB3L3, MYO9B, ATP2B1, RBM15, POGZ, DNAJA3, CPD, FASN, AEBP2, PTPN1, STRN, RRP1B, SMARCA4, FOXK2, RIOK1, RPL6, UBE2O, TLE4, DIAPH3, MEF2D, EXOSC9, CCNA2, PTPN14, VDAC1, PKP4, TSSC4, PLEKHA5, UTRN, DKC1, TRMO, ELF1, DENND4A, FCHO2, MAPT, PPP1R7, MAP3K3, ELOVL5, UCHL3, HMGB1, FAM117B, MTM1, GPS1, NAF1, WDTC1, EPS15L1, WDR44, WDHD1, PDE4D, MEPCE, AKIRIN2, KPNA2, COPE, GFI1, FDX1, SMARCE1, ARAP1, TBC1D4, MIDEAS, PRKAB2, OSBP, DYNC1LI1, MYSM1, KMT2C, EPB41L2, PSMD4, EIF2AK1, NBN, PRKAG2, GAPVD1, VIRMA, PWWP2A, EIF2S2, NRBP1, TOMM22, SH3BP5L, NUMA1, PLEC, RASAL3, TP53, TMOD3, BACC1, PHKA2, RBL1, ADNP, FBRSL1, KIDINS220, HNRNPC, EIF3B, NAP1L1, LIMA1, PLEKHA7, SETD1B, SMARCA5, SON, KDM5A, NDUFS4, CHD4, NUSAP1, PRKAR2A, NOLC1, NCAPG, MIER3, RNF138, PKN2, N4BP1, BAZ1B, KBTBD11, XRN2, YRDC, UNC45A, OGDH
Column: CAM4-8-729-s016.xlsx-Table_S9-2-Unnamed_1
Caption: networks of PKD2‐regulated phosphoproteins and PKD2&3‐regulated phosphoproteins (Figure 3Ea‐b and Figure S3 and Table **S9**)  Click here for additional data file

Genes (262): GFM2, TANK, PTPRF, FAM174A, PDZK1IP1, ASS1, TFF2, LRP8, ABHD13, LGR5, IQGAP2, KHNYN, NCF2, SAR1B, AFAP1L2, FECH, DISP2, TMEM33, RAB11FIP1, TRIM58, AMH, SLC22A15, SCNN1A, TRIM48, ETS2, SNX10, MARCKSL1, ZBTB6, RBM4B, CFP, ROBO4, NOB1, FAM8A1, DEFB1, F3, TMEM177, GPRC5A, CREB3L4, CST1, CCDC146, SHROOM2, INSC, PRR5L, MMP14, FILIP1L, C11orf65, SPINK1, ABCG2, ENPP1, ZNF749, ETV4, FNDC3A, GLCE, IL1A, FHDC1, AHNAK2, ZBED8, ALOX5AP, C5, KIF3A, DUSP1, ELOVL7, SLCO4A1, LPXN, HAS2, CCL20, INSIG2, COL12A1, SLC25A16, SAMD12, TNFSF4, GINM1, MAP3K8, USP10, LIMD1, C9orf152, GXYLT2, PAG1, RCAN2, ZNF610, ZNF25, S100P, ZNF138, ZFPM2, C1orf226, ANKRD23, MOSMO, ZG16B, STC1, ADGRF1, EMP1, COL13A1, HECTD3, BMAL1, FHIT, ZNF586, GOLGA1, TRIM22, STAC, ITGA1, CDA, SLC6A14, STARD4, CLIC3, ERO1B, DCAF17, IFNA7, RELN, ITGA10, ADAD1, ZNF738, CCDC190, TLCD3A, TMEM140, HTRA4, SYT1, ADIRF, RNF138, PLEKHG4B, STXBP5, LOXL1, ECD, TMEM181, SHPRH, CPA4, CILK1, LRRC58, EIF1AX, SYBU, NQO1, ALDH1B1, DEGS1, AKR1B10, SNAP91, TFF3, ARL15, NUP62CL, CSGALNACT2, FKBP14, ZNF792, VIPR1, CST4, SRY, FKBP7, STOM, BCL2A1, ENPP4, CD24, MFAP2, TBC1D8, OTOGL, ME1, SMARCE1, AARS2, SMKR1, TTC14, GGCT, CSKMT, LURAP1L, CLHC1, PITPNC1, NOPCHAP1, CDS1, SERPIND1, SPTSSB, LYRM7, TMEM263, TMEM170B, IL1RAP, PLAC8, ALDH3A1, ACOT4, LIMCH1, SDHAF3, LGALSL, HAPSTR1, FIG4, FIGN, GALNT6, ZNF706, FAM43A, RAB12, SPRYD7, RNF128, CLDND1, CTHRC1, PPP1R3C, PPM1H, ARSJ, RTCA, SLC46A3, CTNNBIP1, ABCA5, LRP12, TCN1, DEPDC1, NMRK1, ZNF678, IRAK4, RCBTB2, LONRF3, RDH10, ALG9, ASB2, SLC12A8, FST, CLDN1, ABITRAM, SPOPL, SH2B3, CSF3, RPE, SCG5, LCP1, RAP1A, LAYN, H2BC11, GPRC5B, TMEM45A, IL18, P3H2, LAPTM5, OSTM1, EVA1A, C3, TBXAS1, KLHL8, KRT86, ACOX2, XKRX, FAABTP, CHRNA5, P2RX4, TOP6BL, GSTM4, MID2, LDOC1, PPARG, LRRC57, BOK, COL6A3, ANKRD50, MITF, GJA1, TSC2, HSD11B1, SLC25A20, SPDEF, GNB4, ATP8B1, XIAP, CCDC69, ARL5A, MYH9, DISP1, LAIR2, PRKD2, PRKD3, MOSPD2, PCDHB14, PECAM1, TMEM45B
Column: CAM4-8-729-s018.xlsx-Table_S11-1-Table_S11-1_PKDs_regulated_genes
Caption: were upregulated and 185 genes were downregulated (fold change >1.5, P < 0.05; Table **S11**)  Click here for additional data file

Genes (266): ANKRD23, STARD4, ETS2, CLDN1, GJA1, ALDH3A1, BMAL1, SLC12A8, TTC14, NCOR2, C11orf65, ZNF138, RBM4B, LYRM7, PLAC8, HAS2, DEGS1, SH2B3, GINM1, P3H2, ZBED8, PTPRF, SRY, TMEM33, F3, CD24, LRP12, S100P, NCF2, ENPP1, CPA4, CREB3L4, COL13A1, AKR1B10, TFF3, LAPTM5, TSC2, GPRC5A, SERPIND1, CST4, SHROOM2, RCAN2, ARL5A, SPDEF, BOK, OSTM1, NUP62CL, NOB1, SOD2, LGALSL, ARSJ, RELN, PRR5L, SYT1, IL1RAP, FKBP14, XKRX, RCBTB2, RDH10, TBXAS1, CDS1, IFNA7, FAM174A, SLCO4A1, SMKR1, TANK, FST, AHNAK2, TCN1, MMP14, COL6A3, SLC6A14, TRIM22, SLC25A20, SPTSSB, HAPSTR1, ZNF738, TMEM177, CCDC69, ABITRAM, LAYN, ZNF749, TMEM170B, LIMCH1, RAP1A, CLDND1, COL12A1, CLHC1, ITGA1, TMEM181, SLC22A15, PDZK1IP1, PRKD3, FILIP1L, SNX10, SAR1B, ALOX5AP, CCDC146, TRIM48, BCL2A1, ABCA5, LRRC58, SPOPL, TLCD3A, ALDH1B1, STAC, TRIM58, ARL15, DISP1, SAMD12, SPRYD7, FKBP7, TBC1D8, SLC25A16, ETV4, SYBU, ASB2, MFAP2, NOX5, LGR5, DEFB1, CTHRC1, NMRK1, CILK1, CDA, CFP, MARCKSL1, ZBTB6, TOP6BL, ACOX2, IRAK4, ABCG2, FAABTP, PCDHB14, C1orf226, FNDC3A, DCAF17, HECTD3, ABHD13, RTCA, PRKD2, TMEM45A, IL18, ZNF678, GOLGA1, ATP8B1, CTNNBIP1, EVA1A, FAM8A1, CSF3, LURAP1L, PECAM1, TNFSF4, SNAP91, ROBO4, PAG1, LCP1, ALG9, FHIT, FIGN, ECD, ME1, VIPR1, GXYLT2, ZG16B, ADIRF, ENPP4, KHNYN, STOM, DEPDC1, C5, SLC46A3, CLIC3, RNF138, FAM43A, ACOT4, LPXN, INSIG2, INSC, STXBP5, LIMD1, PPM1H, CSKMT, LONRF3, P2RX4, PLEKHG4B, AFAP1L2, LRP8, SPINK1, GLCE, SCNN1A, CST1, CCDC190, KLHL8, PPP1R3C, H2BC11, CSGALNACT2, XIAP, MOSPD2, ADGRF1, AMH, ZFPM2, SDHAF3, NQO1, ANKRD50, FIG4, ERO1B, PPARG, C3, GALNT6, IQGAP2, AARS2, MID2, C9orf152, RAB11FIP1, GPRC5B, SHPRH, EMP1, ZNF610, USP10, ZNF586, ZNF792, ZNF25, ELOVL7, RPE, ZNF706, LOXL1, CCL20, SCG5, TMEM263, HTRA4, DISP2, RAB12, GFM2, LRRC57, TMEM45B, GNB4, GSTM4, FHDC1, STC1, IL1A, GGCT, MOSMO, KIF3A, TFF2, MYH9, LDOC1, ADAD1, DUSP1, SMARCE1, EIF1AX, ASS1, MITF, CHRNA5, RNF128, CHN2, PITPNC1, NOPCHAP1, LAIR2, OTOGL, ITGA10, HSD11B1, TMEM140, FECH, MAP3K8, KRT86
Column: CAM4-8-729-s018.xlsx-Table_S11-1-Unnamed_1
Caption: were upregulated and 185 genes were downregulated (fold change >1.5, P < 0.05; Table **S11**)  Click here for additional data file

Genes (245): FECH, HAPSTR1, LRP8, TMEM177, C3, STOM, ANKRD23, CCDC69, KHNYN, LAIR2, DEGS1, SHPRH, LIMD1, ZNF792, ABCA5, PPP1R3C, TTC14, RNF128, TBXAS1, TMEM263, MOSPD2, SPINK1, EVA1A, ASS1, LRRC57, FILIP1L, SLC22A15, TMEM181, ZNF586, LAPTM5, MITF, AMH, ENPP1, CCDC190, MMP14, ALG9, BMAL1, ZNF749, ADAD1, RDH10, HSD11B1, TNFSF4, GNB4, TMEM140, MOSMO, C5, TSC2, AHNAK2, RAB11FIP1, CLIC3, ACOX2, TRIM48, BOK, ALDH1B1, RAB12, XIAP, AARS2, NQO1, RAP1A, HECTD3, CTNNBIP1, ERO1B, BCL2A1, CLDND1, LYRM7, ZFPM2, ZNF678, STAC, FAABTP, MYH9, INSIG2, TMEM45B, OSTM1, IL1A, TOP6BL, PITPNC1, RPE, S100P, MID2, ZBTB6, ARL15, LAYN, F3, IFNA7, ARL5A, ITGA10, DEPDC1, DUSP1, STC1, LRRC58, CCL20, RCBTB2, SRY, TCN1, INSC, PPARG, NCF2, SERPIND1, C9orf152, GALNT6, IL1RAP, ETS2, RCAN2, C1orf226, ETV4, HAS2, IQGAP2, ENPP4, CFP, HTRA4, ARSJ, VIPR1, SPTSSB, XKRX, PRKD2, CTHRC1, ROBO4, CDS1, SYBU, FAM174A, FAM8A1, NMRK1, KLHL8, GPRC5B, PLEKHG4B, TMEM33, ABITRAM, CST4, TMEM170B, TRIM22, GLCE, GOLGA1, SH2B3, SLC25A20, PLAC8, GFM2, GSTM4, SPRYD7, PAG1, GGCT, GPRC5A, ASB2, SLCO4A1, FKBP14, SYT1, CREB3L4, STARD4, SNAP91, OTOGL, SLC25A16, ACOT4, SHROOM2, TFF3, IL18, CDA, ABHD13, DISP1, CHRNA5, CSGALNACT2, GXYLT2, FHDC1, AKR1B10, LRP12, NUP62CL, ZNF138, PTPRF, SDHAF3, CLHC1, PRR5L, ZG16B, TMEM45A, C11orf65, LONRF3, FAM43A, RTCA, CILK1, ATP8B1, CST1, SLC46A3, LGR5, NOPCHAP1, SAMD12, MFAP2, ITGA1, EMP1, SMKR1, IRAK4, FKBP7, TFF2, COL13A1, PECAM1, ALOX5AP, CLDN1, ADIRF, LOXL1, ZNF25, LPXN, ME1, SCNN1A, SPOPL, LDOC1, H2BC11, SLC6A14, SCG5, SAR1B, PPM1H, FIG4, DEFB1, FNDC3A, RBM4B, ADGRF1, CCDC146, CPA4, P2RX4, MARCKSL1, AFAP1L2, ELOVL7, COL6A3, TRIM58, GINM1, SLC12A8, FHIT, P3H2, LIMCH1, ZNF738, SPDEF, ZBED8, KIF3A, GJA1, LURAP1L, SNX10, ABCG2, STXBP5, PDZK1IP1, FIGN, FST, TANK, COL12A1, CD24, EIF1AX, USP10, ANKRD50, RNF138, ALDH3A1, CSF3
Column: CAM4-8-729-s018.xlsx-Table_S11-2-Table_S11-2_PKD2_regulated_genes
Caption: were upregulated and 185 genes were downregulated (fold change >1.5, P < 0.05; Table **S11**)  Click here for additional data file

Genes (249): MFAP2, FILIP1L, CTHRC1, CCDC146, GPRC5A, FAM43A, STC1, GALNT6, GINM1, SHROOM2, BCL2A1, ZFPM2, AKR1B10, ABITRAM, PPARG, FAM174A, KLHL8, CILK1, FHIT, STARD4, MOSPD2, XKRX, CSGALNACT2, TMEM263, ETV4, ATP8B1, NOX5, P3H2, NMRK1, SPINK1, PECAM1, GJA1, PTPRF, IL18, FNDC3A, SNAP91, HAPSTR1, BOK, RAB12, CCL20, LIMD1, SCNN1A, PAG1, ADGRF1, ABCG2, ACOX2, DEFB1, IRAK4, CST1, RNF138, CLDN1, PPM1H, ABCA5, COL12A1, FHDC1, AFAP1L2, AARS2, ABHD13, S100P, ITGA1, PITPNC1, STAC, EIF1AX, NCF2, TMEM140, NUP62CL, LGR5, TMEM177, KHNYN, PPP1R3C, SLC25A20, GLCE, FECH, CPA4, GXYLT2, ZNF749, SERPIND1, TMEM170B, ZNF138, ARSJ, ARL15, INSIG2, SPTSSB, SLC6A14, CHN2, TFF3, STXBP5, IFNA7, CTNNBIP1, IL1RAP, RBM4B, ETS2, FAABTP, COL13A1, NOPCHAP1, LRP12, EMP1, SYBU, ME1, ANKRD50, MOSMO, CLHC1, GNB4, TFF2, FAM8A1, MMP14, C1orf226, ENPP4, ASB2, IQGAP2, OTOGL, P2RX4, CLDND1, LAPTM5, TRIM58, LDOC1, SMKR1, TBXAS1, GFM2, AMH, PRR5L, SOD2, ASS1, IL1A, DEPDC1, C5, CREB3L4, LAYN, COL6A3, SPDEF, MID2, LOXL1, TOP6BL, CCDC190, LYRM7, TSC2, ZNF25, MITF, F3, C3, ENPP1, ARL5A, CSF3, GPRC5B, SPOPL, ITGA10, CCDC69, FIG4, ROBO4, LONRF3, ZBTB6, FKBP7, AHNAK2, GGCT, ADAD1, CLIC3, USP10, DEGS1, HTRA4, GSTM4, SYT1, VIPR1, ZNF792, KIF3A, STOM, ERO1B, TNFSF4, LAIR2, PDZK1IP1, SCG5, RPE, SHPRH, SDHAF3, ANKRD23, LRRC58, CFP, ELOVL7, LRRC57, ALG9, C11orf65, FKBP14, TMEM45A, RAB11FIP1, ZG16B, ADIRF, LIMCH1, SAR1B, CST4, ZNF586, NQO1, HSD11B1, EVA1A, LURAP1L, SLCO4A1, SLC22A15, ZNF738, TMEM45B, SLC25A16, CD24, TRIM22, CDA, H2BC11, RDH10, CDS1, SH2B3, TTC14, SRY, C9orf152, RNF128, FST, RCAN2, TMEM33, RCBTB2, TMEM181, SAMD12, ALOX5AP, OSTM1, TANK, HECTD3, LRP8, SNX10, MYH9, ZBED8, RAP1A, RTCA, INSC, TRIM48, SLC12A8, NCOR2, DISP1, LPXN, ZNF678, ACOT4, MARCKSL1, BMAL1, XIAP, CHRNA5, TCN1, SPRYD7, PLEKHG4B, GOLGA1, DUSP1, ALDH1B1, FIGN, ALDH3A1, PRKD2, PLAC8, SLC46A3, HAS2
Column: CAM4-8-729-s018.xlsx-Table_S11-2-Unnamed_5
Caption: were upregulated and 185 genes were downregulated (fold change >1.5, P < 0.05; Table **S11**)  Click here for additional data file

Genes (187): TCN1, GNB4, GINM1, BATF3, TRIM22, EDN1, ECD, ICAM2, RNF128, ZNF749, OTOGL, LIMCH1, CFP, TFF2, MFAP2, ZEB2, SLC6A14, ZNF823, NOPCHAP1, PLD6, ZNF596, SPRYD7, GPRC5A, ABHD13, RTCA, CTSK, SLC40A1, ENPP1, ADIRF, UQCC5, SPINK1, ZNF14, GAD1, ITGA1, ARSJ, PRKD3, USP43, PECAM1, PRSS12, CTHRC1, TMEM33, ZNF706, LAYN, TBC1D8, ATP6V0A4, TANK, CPA4, ZNF738, ZBTB41, RCAN2, CLDN1, STC1, KRT86, ALDH3A1, SPDEF, NUP62CL, CSKMT, ATP8B1, PCDHB14, LGALSL, EGLN3, DEPDC1, SELENBP1, PLAC8, ABLIM3, CST4, CD24, STOM, SLC46A3, FKBP14, HNRNPL, KRT14, NHLRC2, RBM4B, ABCA5, IRAK4, CRTAM, RAB12, XKRX, TOP6BL, MAP3K8, SHROOM2, H2BC7, INSIG2, DEFB1, BCL2A1, LRRC57, SAMD12, LTBP2, LAPTM5, ZNF620, ANKRD50, ZNF480, CCDC190, SAR1B, ELOVL7, H2BC11, GFM2, STXBP5, CCDC146, ZBED8, ZC3H12A, LAIR2, HECTD3, NMRK1, EMP1, SLC25A16, SLCO4A1, CILK1, FAABTP, COL12A1, ZNF35, COL6A3, CCL2, TRIM48, PTPN13, SMKR1, YIF1A, KLHL8, ABCG2, CST1, VAT1L, KRT15, DCAF17, LDOC1, GGCT, ZNF138, TLCD3A, TMEM45B, TMEM177, TMEM170B, PRR5L, SPCS2, ITGA10, STARD4, ASB2, WDR76, FECH, C9orf152, LRP12, SCG5, PSTPIP2, LCP1, FAM8A1, RELN, PRKD2, RAP1A, TSC2, CSF3, TMEM181, MIX23, NANOS1, TYW1, FHDC1, HAPSTR1, KIF3A, FIG4, COL13A1, CT83, ZFPM2, RAB11FIP1, SERPIND1, GOLGA1, FAM174A, PTPRF, CSGALNACT2, SPOPL, EIF1AX, PLBD1, CCDC69, RASD1, STAC, LIMD1, DISP2, GPRC5B, S1PR1, ZNF610, MID2, RCBTB2, LYRM7, HSD11B1, SMARCE1, TMEM43, XIAP, IQGAP2, GXYLT2, NOB1
Column: CAM4-8-729-s018.xlsx-Table_S11-3-Table_S11-3_PKD2_3_regulated_genes
Caption: were upregulated and 185 genes were downregulated (fold change >1.5, P < 0.05; Table **S11**)  Click here for additional data file

Genes (188): COL12A1, ARSJ, ZNF620, UQCC5, SLC40A1, RTCA, RAP1A, COL13A1, YIF1A, GGCT, ENPP1, KRT86, RAB11FIP1, DEFB1, FAM8A1, CST4, CTSK, EDN1, SPOPL, ABCG2, VAT1L, ABHD13, COL6A3, ABCA5, USP43, STXBP5, TMEM177, KIF3A, GPRC5A, TANK, SCG5, SPDEF, TMEM181, PECAM1, CRTAM, FHDC1, NANOS1, PLD6, CLDN1, FECH, ZBTB41, LAIR2, ZEB2, ASB2, INSIG2, GOLGA1, TBC1D8, SLCO4A1, ECD, GPRC5B, HAPSTR1, KLHL8, CILK1, KRT15, CST1, TRIM22, PSTPIP2, DISP2, ZNF823, RCAN2, KRT14, MFAP2, BCL2A1, ABLIM3, NMRK1, TLCD3A, PTPN13, PLAC8, STOM, CCDC69, SAMD12, LGALSL, NUP62CL, NHLRC2, ITGA10, STC1, CPA4, CSF3, LAPTM5, SPINK1, ITGA1, GAD1, H2BC11, CT83, NCOR2, TMEM170B, EMP1, PRR5L, TSC2, CTHRC1, CSGALNACT2, C9orf152, GFM2, CCL2, S1PR1, ZNF706, ZNF14, LDOC1, SHROOM2, ZNF610, RCBTB2, LYRM7, ATP8B1, PRSS12, LCP1, PRKD2, SMARCE1, FKBP14, EIF1AX, FIG4, TMEM33, ELOVL7, PTPRF, HECTD3, ZNF35, HNRNPL, DEPDC1, TRIM48, IQGAP2, EGLN3, ZFPM2, WDR76, LIMCH1, CSKMT, ZNF738, TCN1, IRAK4, RNF128, ZNF596, TYW1, SLC25A16, XIAP, TFF2, TMEM43, BATF3, DCAF17, SMKR1, CCDC146, OTOGL, CD24, ZBED8, LIMD1, LRP12, SPRYD7, NOB1, NOPCHAP1, SAR1B, TOP6BL, LAYN, ZNF749, MIX23, SELENBP1, PRKD3, ZNF480, LRRC57, RBM4B, SERPIND1, RAB12, SPCS2, ZC3H12A, MAP3K8, RELN, NOX5, ANKRD50, XKRX, GNB4, LTBP2, STAC, SLC46A3, FAABTP, ALDH3A1, RASD1, MID2, ICAM2, GINM1, PLBD1, GXYLT2, CCDC190, SLC6A14, ZNF138, HSD11B1, TMEM45B, FAM174A, ADIRF, CFP, ATP6V0A4, STARD4, PCDHB14
Column: CAM4-8-729-s018.xlsx-Table_S11-3-Unnamed_5
Caption: were upregulated and 185 genes were downregulated (fold change >1.5, P < 0.05; Table **S11**)  Click here for additional data file

Genes (165): PITPNC1, ITGA10, CDS1, LAIR2, RNF138, ANKRD50, FNDC3A, CILK1, PRKD2, MARCKSL1, LYRM7, MOSMO, TMEM177, RAB12, LRP12, COL6A3, SLCO4A1, NCOR2, KHNYN, EVA1A, PECAM1, GINM1, SERPIND1, ADIRF, IFNA7, ZNF738, GFM2, EMP1, SPOPL, PLEKHG4B, FECH, ZG16B, CLHC1, IQGAP2, ABITRAM, C5, CCDC146, HAPSTR1, F3, COL13A1, SLC6A14, CHN2, BCL2A1, GOLGA1, ANKRD23, HSD11B1, FAABTP, CST1, MOSPD2, NUP62CL, ACOX2, SPDEF, PRR5L, ABHD13, CSGALNACT2, XKRX, ARL5A, HTRA4, CSF3, TMEM181, RDH10, TCN1, FHIT, ROBO4, CLDND1, SCNN1A, MFAP2, LRP8, KLHL8, H2BC11, DEPDC1, CTHRC1, RCAN2, AMH, GGCT, ZNF792, BMAL1, KIF3A, SLC46A3, CD24, XIAP, SH2B3, LPXN, ARSJ, HAS2, ALDH3A1, LRRC58, SDHAF3, TTC14, OTOGL, STARD4, RAP1A, ADAD1, SAR1B, TMEM170B, TBXAS1, C9orf152, RBM4B, SHROOM2, TFF2, ALOX5AP, SCG5, ASB2, RCBTB2, ENPP1, TMEM45B, AARS2, MMP14, INSIG2, IL1A, STC1, LRRC57, SHPRH, TANK, VIPR1, ALG9, ME1, LGR5, DEGS1, GLCE, RPE, SPRYD7, IL1RAP, ZNF678, ADGRF1, CFP, ZNF25, TMEM45A, GNB4, CCDC69, ENPP4, NQO1, FKBP7, ZBTB6, RNF128, LAPTM5, ETV4, ERO1B, CTNNBIP1, ARL15, CST4, CHRNA5, ITGA1, FKBP14, RTCA, TMEM33, LIMD1, GALNT6, FAM174A, SLC25A16, ZNF138, TFF3, TNFSF4, NOX5, TMEM263, LOXL1, DISP1, CREB3L4, AKR1B10, FAM8A1, TRIM22, OSTM1, EIF1AX, ZNF749, FAM43A
Column: CAM4-8-729-s018.xlsx-Table_S11-4-Unnamed_1
Caption: were upregulated and 185 genes were downregulated (fold change >1.5, P < 0.05; Table **S11**)  Click here for additional data file

Genes (116): TCN1, TRIM22, XKRX, ABLIM3, GFM2, ZNF138, FAM174A, NHLRC2, KRT15, LIMD1, ADIRF, MAP3K8, ZNF480, BCL2A1, CD24, LRRC57, SLC6A14, CTHRC1, RASD1, IQGAP2, TMEM33, ALDH3A1, H2BC11, SLC25A16, ZBTB41, SERPIND1, PRR5L, CFP, ZNF610, ZNF749, LYRM7, TMEM45B, NOX5, RAP1A, CSGALNACT2, ZC3H12A, MFAP2, DEPDC1, ABHD13, RCAN2, LRP12, CST1, HSD11B1, SPDEF, SHROOM2, PRKD2, STARD4, NCOR2, LTBP2, GINM1, KLHL8, RNF128, FAABTP, FKBP14, TFF2, XIAP, COL13A1, TANK, CCDC69, SELENBP1, CILK1, OTOGL, GGCT, ENPP1, VAT1L, SPRYD7, ITGA10, KIF3A, SMARCE1, STC1, EMP1, INSIG2, HAPSTR1, EGLN3, CRTAM, WDR76, SPCS2, NUP62CL, CSF3, TLCD3A, FECH, COL6A3, ZNF620, GNB4, SLCO4A1, ZEB2, PECAM1, TMEM170B, CST4, SPOPL, ARSJ, LAIR2, ZNF738, C9orf152, GOLGA1, PRKD3, PCDHB14, RAB12, SLC46A3, ITGA1, PTPN13, ZNF706, SAR1B, RTCA, ASB2, SCG5, CCDC146, TMEM181, RCBTB2, KRT14, TMEM177, ANKRD50, LAPTM5, EIF1AX, FAM8A1, RBM4B
Column: CAM4-8-729-s018.xlsx-Table_S11-4-Unnamed_3
Caption: were upregulated and 185 genes were downregulated (fold change >1.5, P < 0.05; Table **S11**)  Click here for additional data file

Genes (84): NMRK1, PAG1, INSC, PLAC8, LURAP1L, C11orf65, DEFB1, SLC22A15, IRAK4, C3, MITF, PTPRF, LAYN, P2RX4, ALDH1B1, SMKR1, ACOT4, SNX10, FHDC1, MID2, STOM, LONRF3, ETS2, PPARG, FST, C1orf226, MYH9, ZNF586, TRIM48, ZBED8, SYBU, ABCA5, LIMCH1, TOP6BL, SNAP91, DUSP1, PPP1R3C, P3H2, FIG4, HECTD3, PDZK1IP1, SPINK1, SOD2, SLC12A8, GSTM4, LDOC1, SPTSSB, BOK, ZFPM2, PPM1H, IL18, CDA, TRIM58, ELOVL7, TSC2, SRY, NOPCHAP1, GXYLT2, CLDN1, ASS1, FILIP1L, CCDC190, ABCG2, CCL20, CPA4, USP10, ATP8B1, TMEM140, SYT1, SLC25A20, STAC, CLIC3, STXBP5, GPRC5B, GJA1, RAB11FIP1, S100P, COL12A1, NCF2, FIGN, AHNAK2, SAMD12, GPRC5A, AFAP1L2
Column: CAM4-8-729-s018.xlsx-Table_S11-4-Unnamed_5
Caption: were upregulated and 185 genes were downregulated (fold change >1.5, P < 0.05; Table **S11**)  Click here for additional data file

Genes (72): ELOVL7, TSC2, BATF3, RELN, CCDC190, SLC40A1, SAMD12, CCL2, LCP1, PLAC8, STAC, PTPRF, ABCG2, LGALSL, ZFPM2, ZBED8, RAB11FIP1, NOPCHAP1, STOM, TRIM48, DEFB1, DCAF17, TYW1, MID2, GXYLT2, TBC1D8, SMKR1, PLD6, CLDN1, PSTPIP2, PLBD1, GPRC5B, CPA4, GPRC5A, TOP6BL, COL12A1, LIMCH1, LDOC1, USP43, HECTD3, ZNF596, NOB1, SPINK1, ABCA5, MIX23, S1PR1, ICAM2, IRAK4, KRT86, ZNF14, DISP2, PRSS12, CT83, FIG4, ZNF35, YIF1A, ECD, NANOS1, HNRNPL, ATP8B1, GAD1, FHDC1, STXBP5, ATP6V0A4, ZNF823, CSKMT, EDN1, LAYN, CTSK, TMEM43, UQCC5, NMRK1
Column: CAM4-8-729-s018.xlsx-Table_S11-4-Unnamed_7
Caption: were upregulated and 185 genes were downregulated (fold change >1.5, P < 0.05; Table **S11**)  Click here for additional data file

Genes (18): HDAC5, APP, KRT14, BRCA1, SUMO1, MYH9, ELAVL1, HDAC2, TP53, HNRNPL, PPARG, XIAP, G3BP1, CDK2, MYC, HDAC1, RAP1A, UBC
Column: CAM4-8-729-s021.xlsx-Table_S14-3-Table_S14-3_Summary_of_hub-nodes_in_PKDs_networks
Caption: and transcriptomes in MDA‐MB‐231 upon silencing PKD2 and silencing PKD2&3 (Figure 5A and Table **S14**)  Click here for additional data file

Genes (19): G3BP1, HSP90AA1, HDAC1, RAP1A, MYC, HNRNPA2B1, HDAC2, TSC2, HDAC5, PPARG, APP, BRCA1, UBC, SUMO1, XIAP, HNRNPU, TP53, ELAVL1, CDK2
Column: CAM4-8-729-s021.xlsx-Table_S14-4-Table_S14-4_Interactions_between_hub_nodes_of_PKDs_networks
Caption: and transcriptomes in MDA‐MB‐231 upon silencing PKD2 and silencing PKD2&3 (Figure 5A and Table **S14**)  Click here for additional data file

Genes (23): CDK2, PPARG, HDAC5, TP53, HNRNPA2B1, KRT14, ELAVL1, TSC2, MYH9, HSP90AA1, HNRNPU, APP, XIAP, MYC, HNRNPL, G3BP1, SIRT1, SUMO1, HDAC1, UBC, RAP1A, SMARCE1, BRCA1
Column: CAM4-8-729-s021.xlsx-Table_S14-4-Unnamed_1
Caption: and transcriptomes in MDA‐MB‐231 upon silencing PKD2 and silencing PKD2&3 (Figure 5A and Table **S14**)  Click here for additional data file

Genes (216): ARRB2, YKT6, IQCB1, FAM50A, CUL4A, ATP6V1F, TP53, TUBB4A, POLR2E, DBT, PSMA5, NR4A1, DDB1, EEF1A1, SUMO1, GIGYF2, FLNA, ZRANB2, ZDBF2, CUL5, IKBKG, VARS1, SUMO2, LRRK2, AR, KCNA1, MAP1LC3A, PRDM1, TRIM40, MRGBP, VCL, PLEKHF2, HNRNPA2B1, SRPK1, MAP1B, SLC4A3, CUL3, SRPK2, CORO1B, CRMP1, TNFRSF1B, CAND1, TRAF6, CHUK, GABARAP, UGT2B10, MAPK14, TJP1, TUBB, TBK1, EGR1, TLE5, HNRNPM, AIFM1, LPCAT3, PRKAB1, NCBP3, GNB1, UBL4A, VCP, MYC, SPATA6, CSNK2A1, UBD, CRACD, SAFB, MINDY2, SHC1, UBQLN1, PAAF1, CORO1C, TLE4, TAF15, NEDD8, CDH5, CALD1, CALM3, SETDB1, NOS3, VASP, CTTN, LIG4, GLCE, TLE1, ERBIN, ARF6, PTP4A3, CTNND1, LSM12, SAP25, USO1, HNF4A, RB1CC1, APC, RAC1, PRKAG2, HDAC11, DLG4, ILF2, AGAP4, PRKCI, HNRNPAB, GIT2, NME2, USF1, PLIN4, FN1, TRIM8, HNRNPU, TYR, SRRM2, DYNLL1, GJA1, GABARAPL1, ACTB, G3BP1, HNRNPH1, MYSM1, CUL4B, SIRT1, PSMD11, APP, HNRNPH2, NDUFS8, ELAVL1, BRCA1, ESR1, SAYSD1, HNRNPF, PCK1, GATD3, PPP1CC, TMEM59, PSMC2, RNF10, UBR5, AGO3, PUF60, ARHGEF7, MYO10, COPS5, PXN, GART, ZYX, CTNNB1, RAE1, NDUFA9, UCHL3, LIG1, GRB2, EEF1A2, TSLIG3B, SMAD2, RAD23B, SNCA, UBC, FMR1, HMMR, PTRH2, DYNC1LI2, RHBDD2, ISG15, TERF1, RHOB, HSP90AA1, INPP1, CAPN1, ITGB3, FOS, RNF168, LONRF1, USP28, ATF2, PRPF8, AEBP1, PCLAF, HNF1A, RGS12, PAN2, HSPA9, PCNA, ABCC2, FXR1, VHL, SIN3B, NFKB1, SIRT7, CPOX, DMTN, TLE2, HDAC1, TBC1D17, ATXN2L, ZMYM2, YWHAZ, ONECUT1, YAE1, ITGB1, KYAT3, RTN4, YWHAG, CIRBP, TOB1, HDAC5, RASSF1, KRAS, CNN2, NOSTRIN, CSNK1E, SMN1, MCF2L, SNRPA, TMA7, POT1, UGT2B11, RYK
Column: CAM4-8-729-s022.xlsx-Table_S15-4-Unnamed_1
Caption: co‐immunoprecipitation (Co‐IP) and mass spectrum (MS) (Figure 5F, Figures S5 and S6 and Table **S15**)  Click here for additional data file

Paper: PMC6504119 (part 3 of 3)
